Paper: PMC12311762
Source: Rummagene, which extracts columns of genes from supplementary tables. Genes are given as human symbols even where the study used another organism, and not in the table's order.

Column: Supplementary_Data.pdf-0-ABL1
Genes (26): ALK BTK ATRX BRCA1 CBL CDC73 BCL6 ASXL1 BRIP1 ARID1A CBLB BUB1B APC AKT2 BRCA2 AR AKT1 BRAF CD79B ARID2 BAP1 BCOR CD79A AMER1 CARD11 ATM

Column: Supplementary_Data.pdf-0-CDH1
Genes (26): DAXX ERBB3 CYLD EPCAM EGFR ERBB4 TENT5C DNMT3A CHEK2 ERBB2 DDR2 CRLF2 EZH2 ERCC5 CREBBP EP300 CDK12 DICER1 CIC CDK4 ECT2L DDB2 ESR1 CDKN2A CSF1R CTNNB1

Column: Supplementary_Data.pdf-0-FANCA
Genes (26): FGFR2 HRAS FAS HNF1A GNAQ GATA1 FANCE FH FGFR3 HSPH1 GRIN2A FLT3 FUBP1 FLCN FBXO11 IDH1 GATA2 GATA3 GNA11 H3-3A FANCD2 H3C2 FBXW7 GNAS IDH2 GPC3

Column: Supplementary_Data.pdf-0-IKZF1
Genes (26): MAP2K1 JAK1 MYC IL7R JAK2 JAK3 MSH2 KDR MDM2 IL6ST MAP2K4 MUTYH MSH6 MAP4K3 MET KRAS MEN1 KMT2D MAP3K1 MAP2K2 MLH1 MTOR KLF6 KDM6A KIT MED12

Column: Supplementary_Data.pdf-0-MYD88
Genes (26): PIK3R1 NF2 NFKBIA PRKAR1A NFE2L2 NOTCH1 ROS1 NPM1 PHF6 NOTCH2 RET RAC1 PRDM1 RB1 PTPN11 PAX5 NRAS PIK3CA PALB2 PBRM1 NF1 PTCH1 PPP2R1A PMS2 PTEN PDGFRA

Column: Supplementary_Data.pdf-0-SDHB
Genes (24): SMARCB1 STK11 TNFAIP3 SMO SLC7A8 SMARCA4 WT1 XPC U2AF1 TERT SF3B1 TSC1 SETD2 ZRSR2 TSC2 ZNF2 VHL SMAD4 SUFU SPOP TNFRSF14 TP53 TSHR SRC
